Source: Rummagene, which extracts columns of genes from supplementary tables. Genes are given as human symbols even where the study used another organism, and not in the table's order.

Genes (44): ABCB10 ABCC4 ACACA ATAD3B ATXN7 BIRC6 CAMK2A CDK6 CRIM1 DHCR24 FGFR3 FOXM1 GFRA1 HIPK3 IGF1R ITCH KRABD5 LARP4 LIFR MACF1 MET MRAS MTO1 NOL10 P2RX1 PANX2 PDK1 PDZD8 PIP5K1A PRKCI PRMT5 PTPRA RAD23B RNF121 RUNX1 SMARCA5 SOX4 TADA2A TP63 TUBA1C VANGL1 VPS35L ZFR ZKSCAN1
Column: evcna-2-2-179.nxml-Table_1-Gene

Genes (10): AKT3 ARFGEF2 CDK14 ESRP1 FGFR1 FLNA FXYD3 KRT17 PGC SEMA5A
Column: evcna-2-2-179.nxml-Table_2-Gene

Genes (18): ATXN7 BNC2 CCDC134 CD226 DNA2 ERBIN FARSA ITGAL NPHP4 PMS1 RALB RNF13 SCLT1 SMAD2 VRK1 YWHAZ ZNF117 ZNF91
Column: evcna-2-2-179.nxml-Table_3-Gene

Paper: PMC11648509
